Gene lists read by software from the paper's tables and supplementary files (Rummagene). Names were converted to human gene symbols, whatever the organism studied; row order is not kept.

Genes (5): NUDT2, BTN3A2, PLXDC2, USP6, CAPN11
Column: jkae022.nxml-Table_2-Gene

Paper: PMC10989912
